Paper: PMC7297988
Source: Rummagene, which extracts columns of genes from supplementary tables. Genes are given as human symbols even where the study used another organism, and not in the table's order.

Column: 41598_2020_66326_MOESM1_ESM.docx-0-Genes
Caption: metabolism related genes in spleen tissue compared to CON (P > 0.15; Supplementary Fig. **S1A**)  Supplementary Information
Genes (72): ACTB ADCY1 AKT1 AKT2 ALDH2 APAF1 BAX BCL2 CASP3 CASP8 CASP9 CCL22 CCND1 CD14 CD19 CD28 CD4 CD44 CD80 CD8A CD8B CREB1 CTLA4 CXCL10 CXCL8 DDC DGKA FASLG GAPDH GSK3B HPRT1 IDO1 IFNG IL10 IL12A IL12B IL13 IL17A IL1A IL1B IL2 IL4 IL6 LAMP2 MAOA MAOB MAP1LC3B MAPK1 MAPK14 MAPK3 NOS2 PCNA PDGFA PLA2G4A PLCB2 PLD1 PRKACA PRKCA PTAFR PTEN PTPRC REL RGS4 SELL SLC6A4 STAT1 STAT3 STAT5A STAT5B TGFB1 TNF TPH1

Column: 41598_2020_66326_MOESM1_ESM.docx-1-Gene
Caption: metabolism related genes in spleen tissue compared to CON (P > 0.15; Supplementary Fig. **S1A**)  Supplementary Information
Genes (74): ADCY1 AKT1 AKT2 ALDH2 APAF1 BAX BCL2 CASP3 CASP8 CASP9 CCL22 CCND1 CD14 CD19 CD28 CD4 CD44 CD80 CD8A CD8B CREB1 CTLA4 CXCL10 CXCL8 DDC DGKA FASLG GSK3B IDO1 IFNG IL10 IL12A IL12B IL13 IL17A IL1A IL1B IL2 IL4 IL6 LAMP2 MAOA MAOB MAP1LC3B MAP2K6 MAPK1 MAPK14 MAPK3 MTOR NOS2 PCNA PDGFA PIK3CB PLA2G4A PLCB2 PLD1 PRKACA PRKCA PTAFR PTEN PTPRC REL RGS4 SELL SLC6A4 STAT1 STAT3 STAT5A STAT5B TGFB1 TLR2 TLR4 TNF TPH1
